Paper: PMC4728380 (part 1 of 3)
Gene lists read by software from the paper's tables and supplementary files (Rummagene). Names were converted to human gene symbols, whatever the organism studied; row order is not kept.

Column: ncomms10153-s8.xlsx-MYC_binding_intensity_ALL-Unnamed_15
Caption: Supplementary Data 7Validation ChIP-seq experiment
Genes (975): FMNL2, TMA16, DNPEP, XPO1, SPRYD4, PPP2R3C, OTULINL, RPL27, AGFG2, IMP3, CREB5, RASGRF1, H2BC21, PLCB1, GET4, PPTC7, CCL26, BEST4, ALPK1, YIPF2, GSTT2, SDCBP, MTAP, PARVA, SMAD6, GRN, DISC1, MYO18A, DUSP5, BHLHE40, TPP1, SMIM12, JARID2, FAAP20, RPL23A, IL21R, AVPI1, TMBIM1, CYP26B1, CDX1, PLA2G4A, MRAS, DDHD1, USP46, ROPN1L, ABCC10, INO80, AP2A2, DAB2IP, STAT6, EARS2, WDR74, GADD45A, SLC38A4, GRPEL2, FGD2, SYT5, BLM, ITPKB, PIGT, WNT2B, SH2D6, CELF4, MSTO1, MTF2, FOSB, ACBD6, MRPS22, LYRM1, AIMP2, RPL23, KATNAL1, CRKL, CCDC86, ZNF521, PLAC9, PFKFB3, HCAR2, IARS1, MAML1, HK2, DCP1A, SUFU, NRROS, COL6A2, TOMM34, RSL24D1, TIMP3, LAMC2, PIK3R1, NEK3, TRPC4AP, THY1, PARP16, C14orf132, FAIM, MBD3, FMN2, STAT1, URI1, SARDH, ALOX15B, ARL4C, RPL22L1, EGFR, SEPTIN9, CD55, TRIOBP, IRF2BPL, U2AF2, COL6A1, HEYL, SIRT4, IRF2BP2, NIT1, ATXN7L2, MRGPRF, MTMR10, EPB41, MDM4, AMD1, LAT, PRMT5, APCDD1, VSTM1, CDK6, KIAA2013, TENT4A, ALOX5AP, SPAG7, ANKRD11, NUP35, HIC1, TRAF3IP2, EPS8L3, PPCDC, TKT, GSN, ACTN1, NGFR, CST4, SNX32, RIOK1, MDN1, SLC39A3, AHR, PPIA, ETHE1, LMNTD1, CLEC3B, MAT2A, ST3GAL4, EPB41L2, PCCB, SRSF1, LARP1, MANBAL, NUDT5, GSDME, RAD23A, YDJC, TSLIG3A, FOXJ1, TMEM106C, SNRPD1, GNG7, PIGL, PPIB, CIPC, KDM4B, MED26, RUNX1T1, MCFD2, LOX, RSL1D1, ZNF583, SH3GL1, PNPO, IFRD2, YBEY, THADA, TNRC18, PTPN1, CROCC, ASB7, SFRP1, BNIP1, RPS8, GBGT1, CLN8, MXRA7, MMS19, LRRC74A, AIF1L, SLC25A45, LRRC32, CTHRC1, LAPTM4A, VASH2, OLFM2, SAP30BP, ZNF20, ECE1, HIRA, UPF3A, PPM1H, TNS4, PRPF4, LAG3, GALNT7, ADGRE2, IFT38, HPS6, GRK2, TXNDC5, TMPRSS9, NFIX, RPTOR, AATF, PIEZO1, C3orf70, AGO2, ADAMTSL1, LDB1, TCEA3, UBE2D2, CD63, NOCT, APEX1, KAT6B, TMEM72, CCDC200, NNMT, KCNJ15, CREB3L1, MXI1, PPP2R2A, CTNS, NPM1, CNNM1, SMIM18, DUSP4, SLC7A4, VAPA, HHIPL2, RGS3, CCDC112, OSBPL1A, NEURL1, SPRED2, ANKH, AK2, GJB3, USP10, SLC14A2, PAK1IP1, MARCKS, AARSD1, RPS15, FBXO31, ACR, KAZALD1, MYO19, NXN, DOC2B, VWCE, NUMBL, SLC27A5, CDKN1A, CASC3, CIART, PITPNM2, NAA38, CENPA, GABPB1, KLF6, PRKCZ, ABCF3, LONRF2, CLN6, DUSP2, COL13A1, SLC25A37, CLIC6, PI4K2A, BPNT2, METTL1, ANGPTL4, RPH3AL, SPP2, LIPC, GLMP, PRRX1, CHFR, E2F5, SLC22A4, CCDC80, PRRX2, SERPINF1, ZSCAN20, PLK3, MRPL3, ATP2B4, TNPO2, PRKAG1, ELOVL6, EML1, TBC1D22A, RBM43, NOP16, LPIN1, SEPTIN5, TGIF2, SLC9A1, ITGA6, PRPF6, NUDT1, ITGB1BP1, RCCD1, OTUB1, TBC1D1, EEA1, CAMKK2, DST, MAP2K3, NXNL2, CALHM2, TIMM22, NIPAL4, MSX1, GPR153, CHCHD4, DCHS1, UMPS, ITPR2, NPW, CCT3, SPIRE1, RPL7L1, TMEM98, AKR1A1, SMAGP, CD44, ZNF648, RIN1, FNBP1L, FAM50B, NCR3LG1, TSSK6, TELO2, BDKRB2, NEDD9, PTPRB, PTH1R, MAPKAPK5, COL1A1, CNOT10, RTN4R, RPL10A, GK5, BCL3, HERC6, HJV, THBS4, JUN, NUCLEOLIN, EHD2, RGS9, FABP6, EEF2K, SCN4A, LONP1, LRTM1, GTF2IRD1, SCOC, WDR36, GRAMD1B, TSEN2, PSD4, TMEM164, CPN2, KANSL2, IMP4, NAA20, AP2S1, ADAM12, AKR1C2, GTF3C5, HSBP1, CNBP, ADCY4, ZBTB40, MYBBP1A, PLXDC1, PLAC1, HNRNPF, TJAP1, PTGIS, NREP, MSL2, DNAJC15, GPR156, GOLGA6L7, AIRIM, LPP, PTEN, EPRS1, SRSF7, PTBP1, TBL1X, RPL37, GLDC, FRMD1, SLC1A7, ZNF217, DNAH1, SS18, YBX2, PLAU, POLRMT, PRKCE, HBA1, NME1, ARRDC2, CABLES1, ESR1, DCAF17, COL18A1, PWP1, PXDC1, DYNC2I1, SLC25A26, NBAS, PLPP1, RNPS1, PLCB4, EPHX1, GPX1, TSPAN11, TRA2B, EIF4A1, ARID1A, KLHL18, MPG, GALNT9, TMC1, NAT10, PIP4K2B, HRH1, TRIB2, RPS23, LARS1, GATD1, FLRT2, THNSL1, SMARCA4, FAM149A, MTHFD1L, CLEC11A, FKTN, EEF1A1, GPN3, SCUBE1, CLYBL, B4GALT2, TFAP4, SLC25A39, DUS3L, GLI2, SH2D5, FOXL1, CEBPD, SCAND1, MRPL1, KIF26B, CHMP6, IFITM10, TEX44, MTERF1, ZNF3, CFAP251, CYTH1, NR1D1, UTP25, AMN, ACTL7B, ZNRF3, SH3PXD2B, GABBR2, HSP90AB1, IGHMBP2, ECHDC3, TIMM29, C12orf71, MAP2K2, RNH1, NDUFAF6, UBE2F, TRIB1, PTPN3, SP3, RAB11A, FOXF2, USP36, INSYN2A, RPL6, SPCS3, DCAF7, PLEKHM2, PDXK, SLC25A22, ITGB5, SCAI, ANKRD2, CDC42EP1, ANO6, GSE1, FGD4, MEF2A, ZNF552, YWHAZ, ANGPTL2, MBLAC2, BMP1, DHODH, WHRN, UBAP2, ADAMTS2, NLE1, TMEM107, CSE1L, MRPL21, BMERB1, IFI16, TMEM244, FIBIN, CSRNP1, SEC14L1, ARHGEF7, HNRNPL, CDC42EP2, CTU1, RUNX1, REXO4, SMURF2, COL5A1, THEMIS2, TCF7L2, PSME3, JAK3, ANKRD40, RPLP0, MRPS23, ZNF438, CLDN14, RPRML, FGFBP3, CLEC16A, GOSR2, PDE12, METAP1D, FOSL2, WASF2, VASN, RNASE12, KLC1, TFB1M, PNPLA7, RPL18A, NSG1, SMARCD2, CA4, MBL2, PANK3, RASSF2, MPHOSPH10, CAMKK1, FEZF2, ZBTB38, DIAPH1, ID3, CXCR5, TESK1, WDR83OS, PYGB, RPTN, CTBS, KLF4, HSPB6, UBP1, MB, CCDC12, TTL, RIOX2, HEXD, NFE2L2, PAXBP1, ASB2, PLXND1, SPDYA, PPP1R3C, ASXL2, PTRH2, LOXL4, NUDCD3, SMARCAD1, DIRAS1, NFATC4, AQP9, SFXN4, RIMBP3C, SPHK1, KLHL21, MICAL2, GALR1, BCKDK, LDLRAD3, GRK5, CREB1, HPX, GTF3C4, GDF15, MRPL37, BEAN1, ACBD5, URB1, SLC35D4, TRABD2A, SOWAHB, PTPN14, VPS37B, PPIH, SLC35F6, GPATCH1, PDLIM4, MAD1L1, VAPB, SMAD7, PRLR, HIBADH, PID1, ZMYND8, RPS14, CLXN, SLC7A5, SF3B6, ZNF703, SERPINH1, NOL7, IGFBP3, EDC4, HIVEP2, GDNF, XCR1, HSPB8, ST3GAL5, ZCCHC10, HSF2BP, ATXN10, EGLN3, CREB3L2, EXTL1, RHOD, PRPF19, GOLIM4, BAG3, DRC8, SFXN3, ABHD5, AQP11, PES1, CFAP410, SLCO4A1, MAFK, CLINT1, LFNG, LGALS3, DPH1, GRAP, KCNMA1, COL6A3, TMEM204, SIGLEC15, HYDIN, DEPDC5, OR2B2, NCS1, EIF4E, GLRX2, SUPV3L1, SOX8, OSGIN1, SPATC1, CENPV, KLF2, ZFP36L2, UTP11, CCND1, NENF, CAD, HOXA10, DSTYK, NUF2, RECK, STAG1, FAM78A, TSN, TRIP6, TXNIP, NR2F2, GTF2H5, RRP8, ESRRA, BUD13, AMZ1, TMEM184B, EOMES, TMEM263, SGTA, MKLN1, FABP5, STAT3, DAAM1, G6PC3, HDAC4, SNX33, KCNU1, APOC1, PIN1, MAGI1, AZIN1, PSAT1, SF3A3, DUS2, ADAMTS14, UBE2V2, STARD9, ATG16L2, NFKBIA, MYC, SLC46A3, GOLPH3, MMP2, NRBF2, HMGA2, MAP3K7CL, MRPS15, OXTR, PLXNB1, RAB4A, TBC1D21, PLTP, GNGT2, KIAA0232, REPIN1, MAN1C1, ZNF706, LPIN3, ARHGAP12, HECW1, PTGS1, CD83, NEFL, RTKN, CFAP20DC, HMGA1, NFAM1, RASGRP3, PDGFB, ADGRA3, PRSS38, FXYD3, C17orf67, NARS2, HTRA3, CSNK1D, SPATA2, ARHGEF2, ZCCHC7, SLC2A1, TSPAN4, PEBP1, OAF, SLC4A7, PUS7, STPG4, RPP40, ARFGAP2, CCN4, MTCL2, TWIST2, SCAF11, NOLC1, CTSK, ETS1, PDXDC1, THBS2, POMT2, FGD1, ANAPC7, MTRF1, PABPC1, CHST12, SUCLG2, NPC1L1, CDC7, SPG7, POLD2, YBX3, MYO10, ZNF573, GCLM, CAPZB, POLD1, DIDO1, SHANK2, ADH1C, EMILIN2, CXXC5, GMPR, HS6ST1, HLF, NDUFS7, SPTBN1, UTP3, ABCC4, PGAM1, SLC28A3, ZNF395, WWOX, KDM6B, MRPL54, KIAA1549, GRB10, PREPL, FANK1, HCFC1R1, RASA3, SMAD3, PPIF, ADAM28, ITPA, DNAJB6, ATP11A, CLK3, UTP20, EED, SORCS1, HSF2, ARL1, SIRPA, SH3RF1, NUPR1, TACC1, SPHK2, MXD1, RPL18, SORL1, TIMM13, BCCIP, C1QTNF1, PDIA5, TOB1, BLCAP, ARF6, SLC24A2, ASIC4, GAP43, CIZ1, PCYT1A, CACNA1C, KRTAP2-3, RPL29, HSPA9, TGFB3, GTF3C6, TSC22D1, AMOTL2, MROH5, PLB1, TMCO4, CISH, SLC2A5, RBMS2, IP6K2, SIPA1L3, TRIM69, CPA1, P2RX2, ZNF747, CLCF1, SMIM20, PFAS, KATNB1, SLC39A11, SRXN1, BTN3A3, PITPNC1, FOXK1, PEMT, ITPRIPL2, ICA1L, RPS29, DPYSL2, PNMA2, SLC25A10, NME6, PGF, ARHGAP23, TAF1B, CD109, NKPD1, ADARB1, DUSP7, ANO4, MED15, LZTS2, TMEM168, STK10, LYL1, LHFPL7, MAGOHB, POLI, OPTC, CCN6, CRACR2A, XYLT1, AHSA1, CYP2A6, RFX2, DDX21, PGK1, MRPL42, FSCN1, ELOVL7, YJU2, BOC, SCFD2, MATK, ICE1, MICALL2, KCTD5, TMEM33, GATA2, PARN, PAICS, STAMBPL1, PHLDA1, RAB10, MID1IP1, ZNF239, KLF16, STRN4, YTHDF3, ABLIM3, COLGALT2, SULF1, EXOSC5, TSKU, TMEM217, ZFP36L1, ZNF843, ELOB, KCNQ5, TBCC, RDH14, AP5S1, SH3BGRL3, FOXE1, SLC16A3, COL6A6, FADD, ASS1, LMTK1, NR3C1

Column: ncomms10153-s8.xlsx-MYC_binding_intensity_Targets-Unnamed_9
Caption: Supplementary Data 7Validation ChIP-seq experiment
Genes (388): RPL37, TBL1X, DUSP2, MBD3, IFT38, NIT1, NEK3, MDM4, ANO6, MRAS, SFXN3, MXD1, SH3BGRL3, IFRD2, PLAU, HSPB6, ITPRIPL2, ST3GAL5, EEA1, PWP1, ZBTB40, MAP2K2, PTPN3, MAFK, CAD, AARSD1, TRAF3IP2, GRPEL2, CCDC12, NEFL, NOCT, RPS15, NUP35, ZNF239, UTP25, PES1, STAT6, SCFD2, NME6, RPL7L1, HMGA2, ABCC10, SPG7, PLK3, ARF6, OSGIN1, PREPL, CDC42EP1, IMP4, MYBBP1A, DDX21, GET4, ITPA, REPIN1, AK2, TMEM263, PEBP1, ARHGEF7, CTHRC1, RPS23, G6PC3, YJU2, ASS1, EPB41, CLYBL, TXNIP, SLC25A39, TMEM168, RTKN, PTRH2, ADCY4, MSL2, KATNB1, STAG1, PRPF19, TGFB3, TIMM13, ETHE1, PIP4K2B, MXRA7, ABCC4, IGHMBP2, KCTD5, SH2D6, NAA38, GPN3, STARD9, POLI, CRACR2A, RRP8, CIART, LDB1, HBA1, ADGRE2, SPRYD4, UBE2D2, HOXA10, EIF4E, MAT2A, INO80, SRXN1, TSC22D1, RPL18, HPX, GALNT9, NPM1, STAT3, NPW, DCAF17, MDN1, IRF2BPL, RPL10A, NME1, SFXN4, CABLES1, TBCC, DEPDC5, UBP1, MTF2, SPAG7, SLC25A22, TELO2, NAT10, RPS8, AATF, MAPKAPK5, SUPV3L1, AMD1, SLC4A7, MATK, KLF16, YDJC, ZNF747, GJB3, RAD23A, CSE1L, FBXO31, PRPF4, PRPF6, METTL1, FAAP20, GBGT1, IMP3, PUS7, PAICS, SCAND1, BLCAP, MID1IP1, DIDO1, SPHK1, RIOK1, BTN3A3, MYO19, MAGOHB, SMARCAD1, SRSF7, CAMKK1, TOMM34, KLF6, PCCB, HSPA9, NEURL1, SRSF1, TFB1M, NFE2L2, FMNL2, NR1D1, TIMM29, CD63, ZNF573, TMEM164, KLHL21, E2F5, BCKDK, ADGRA3, MXI1, ICA1L, SPHK2, RSL24D1, FAM149A, DUS2, LOX, FOSL2, TSN, NFKBIA, BEST4, NLE1, CCDC86, ZNF3, BUD13, TFAP4, DCAF7, SLC25A10, DIRAS1, PDIA5, KRTAP2-3, GTF3C4, ZNF20, TNPO2, ACBD6, RPL6, RIN1, TTL, CCDC80, SLC16A3, SLC25A45, RPL29, URB1, TJAP1, HSP90AB1, ARRDC2, POLD1, CDC42EP2, ZNF843, CTU1, RCCD1, MSTO1, LONP1, FGD4, RPTOR, AVPI1, RPL27, DPH1, RPP40, DCP1A, ACTN1, PPP1R3C, VWCE, REXO4, UTP11, TMEM33, IARS1, RPS29, PLTP, UTP20, GTF2IRD1, RSL1D1, AZIN1, SLC2A5, TGIF2, DISC1, RPL23A, EPRS1, MRPL1, CNBP, CASC3, AHSA1, PSME3, CAMKK2, NDUFS7, PDLIM4, MTHFD1L, TSPAN4, NUMBL, AIRIM, SMAD3, SLC39A11, HK2, APEX1, EXOSC5, MRPL42, CCT3, ABCF3, THADA, PEMT, WDR74, SCAF11, SF3A3, CLN6, SERPINF1, SNRPD1, TRIP6, MMS19, B4GALT2, THNSL1, GLRX2, GPX1, RPLP0, PGK1, CIPC, EARS2, MRPS23, MRPL54, H2BC21, TMEM204, UTP3, NUDT5, AIF1L, U2AF2, TESK1, XPO1, SGTA, GTF3C6, PPIH, NUCLEOLIN, LARS1, SMAGP, TRPC4AP, CALHM2, POLD2, RPL18A, RIOX2, ATXN7L2, AKR1C2, HSPB8, BHLHE40, NOP16, CNNM1, ANKRD40, MBLAC2, METAP1D, GDNF, PDE12, TRIB1, MRPS15, PABPC1, STAMBPL1, PRKAG1, TIMM22, HNRNPF, GABPB1, RPL23, CDX1, WNT2B, NOL7, PPIA, MPHOSPH10, OSBPL1A, FABP5, BNIP1, AIMP2, EEF2K, RUNX1T1, DHODH, SLC25A37, USP46, ZMYND8, CHFR, LDLRAD3, EIF4A1, SUCLG2, MTERF1, PAK1IP1, HRH1, PARVA, PRMT5, FKTN, EEF1A1, PIGL, ARL1, DIAPH1, CLEC11A, AKR1A1, PPP2R3C, RNPS1, ESRRA, HMGA1, HPS6, ZCCHC7, SPDYA, GOLIM4, MED26, TSLIG3A, KCNQ5, ZNF583, GPATCH1, CHCHD4, FAIM, HCFC1R1, PFAS, TENT4A, NFATC4, SIGLEC15, MRGPRF, ANAPC7, MYC, SH2D5, CTSK, RASGRP3, CENPA, TRIOBP, NOLC1, BCCIP, PDXDC1, WDR36, SH3PXD2B, CRKL, KLHL18

Column: ncomms10153-s8.xlsx-High_affinity_MYC_Targets-Unnamed_0
Caption: Supplementary Data 7Validation ChIP-seq experiment
Genes (989): PRPS1, MRPL50, UROD, PARN, SSRP1, SLC7A5, TOP1MT, CDK8, KLF1, CCAR1, SCAF11, GSTA4, MTHFD1L, ALDH2, GTF2IRD2, PRAF2, RRS1, KPNB1, IMP3, AHI1, MRPL1, NOC3L, ODAD4, RPS11, SF3B3, HES1, NOP56, CCDC134, MORF4L1, EGLN1, WDR77, ISG20, TTC27, RRN3, HDGF, SNRPA1, CSNK1G2, H2AZ1, TLE3, SLC3A2, PPRC1, SMYD2, SLC29A2, POLR3H, SNRPA, RGS19, PPID, TPM2, PPBP, DDX51, TRMT10A, CELF4, NTN3, SMYD5, EEF1A2, GTF3C6, HSPH1, TIMM23, PYCR2, PRMT5, SLC25A32, MRPL47, ZCCHC7, CEBPA, ATF7, CBS, USPL1, NPM3, PTPRS, IRF2, HELLS, ILF2, RPS15, DDX27, MED8, EIF3J, WDR5, NR4A2, MSN, EXOSC8, TIMM9, TFRC, RAB8A, MMP3, WT1, HAS2, HNRNPA2B1, POLR1A, MELTF, RPS19, AKT1S1, DDAH1, ZDHHC12, HDAC3, NUP58, PSME3, LIFR, CCT5, WDR12, ATL3, SPRYD4, ATM, RAN, FAM149A, SMNDC1, TRMT6, AATF, CLNS1A, HUWE1, MTHFR, RBMX, NUP37, MRPL3, RNF145, NAPEPLD, IRF3, WDR36, ACOX1, ORC6, STAT3, VPS4B, GSTP1, SOX11, GTPBP4, TBL3, RRP15, ENOPH1, MBTPS1, SMARCAD1, NOTCH4, HGH1, PPAT, PAPOLA, BCAT1, ARF1, EIF4G1, CCT7, KPNA1, ATG5, CDK11B, CCKBR, MACROD1, SEC61A1, PPP1R7, YBX3, ST3GAL1, GSPT1, MAGEA3, HMBS, RASSF1, SINHCAF, USO1, SULF1, AGPAT5, ACSL5, SUPV3L1, STMN1, RRP9, SNX14, RPL22, NOC4L, MAN2A2, RPS8, PIGG, THUMPD1, GART, NOP2, MTHFD1, ARHGDIA, APP, HNRNPDL, PWP2, YARS2, AACS, FASTKD2, CHRNB1, BIRC6, METTL1, SIRT1, CACYBP, TGFB1, XPOT, MRM3, HEMK2, CISD1, COX5A, AP3D1, TRUB1, RPS3, MAT2A, SCAP, ADAT1, RAE1, RPL37, SFXN1, EIF3E, FARSA, BAP1, RBM15, GPBAR1, NTHL1, IPO13, SDC4, EEF1D, RPLP1, UBE2K, RHOG, NUP214, TIPIN, GSR, RGS2, PHB1, SLC75A1, SLC25A5, HBA2, REXO4, POLR3B, TCOF1, CTBP2, EBNA1BP2, BSG, IFRD2, ADH5, GNPNAT1, BCL3, SMARCA4, TIMELESS, NAP1L1, CDCA7, CMTM7, QDPR, TWNK, NASP, SYNGR2, GAP43, FAHD1, POP1, DDX21, MRM1, SIRAL2, ZHX2, KLHDC4, BRIX1, PCGF6, ACADM, ADAMTSL4, NOB1, FADS3, TAF1C, RPS26, PFKL, DCTD, RBM25, HEATR3, CCDC47, UMPS, SLC19A1, ATP5MG, RNF13, CCT6A, RNPS1, RUVBL1, FOXN2, HSF1, SLBP, MAPK8, EHMT2, GSTO1, TMEM107, ATP5F1E, RANGRF, POLR1G, UBA5, GOLT1B, DDB1, AP2A2, DIS3, MVD, MLXIP, JUN, ADAM12, NHP2, HSPA8, PTGER2, CCNB1, DDX18, NPM1, GNAS, CLCN6, ZFP36L2, PLEC, POM121, RPS9, SRD5A1, HMGN2, XRN2, MPHOSPH10, BRD2, POLR1B, KAT2A, PUS1, TOMM20, AZIN1, STOML2, WDR74, RSL1D1, TAF1D, TMEM97, H4C4, NUDT6, TRIM65, NME1, PTK2, SMARCA2, FXN, PERP, RCC1, RARB, RRP1B, PELP1, SAP18, KRR1, CAD, MST1, PITPNB, NR1D1, THG1L, DNAJC2, UBE2N, PWP1, EIF5A2, MRPL16, NEK4, UTP3, MAN1A2, METAP2, RPL19, SERPINE1, DDX56, DAZAP1, HDHD2, THOP1, DDX50, PDPN, GOLIM4, TGFB3, PGAM1, DFFB, MRPL54, CNBP, MTG1, TRIM2, PCNT, RPL38, AP1M1, TBC1D7, NUP50, MIX23, H2AX, RPS21, FAH, ISY1, SLC1A5, ETS2, PAICS, WDR70, STT3B, FOXP4, LYAR, SND1, FOXK2, RPL23A, MRPL15, GOT2, MBD3, CHERP, MRPS5, METTL3, VAV2, SRSF7, NOD1, MED11, CSDE1, OTULIN, PES1, PNO1, PABPC4, MCM5, STUB1, PPAN, DNAJB4, TFDP1, QTRT1, BMP4, BYSL, PLA2G4A, REXO2, POLB, SEC24C, SERBP1, RPL35A, ATF4, TCIRG1, PPIA, TOMM5, ST13, KLF16, EIF1AY, TAF5, C1QBP, ADPGK, ACO2, PABPC1, MED21, NAT10, POLR1E, LMNA, FOXM1, GOLGA8A, UBR5, ITFG2, CAPN10, MNX1, PDXP, MGA, CCDC73, LSM8, MRPL23, DGAT2, NOP16, ZC3H6, RPS24, PSMA3, PAXIP1, CHST12, TARS1, MRPL52, WDR46, NDRG1, LAMTOR2, IRAK1BP1, DHX33, APRT, PSAT1, TIMM10, FHIP2A, ICAM1, NLE1, OLA1, DOCK9, RPL12, PRMT3, PUF60, PSEN2, HERPUD1, ZMYM6, HIF1A, FZR1, SCAMP4, MET, TSR1, CNPY3, STAT6, LEMD2, EID1, CSTF2, MCM6, SOD1, EEF1A1, SNRPD3, PRPF3, RPL35, ALDH1A3, MCPH1, IL1R1, NCBP2, EXTL2, TUT1, KDM3A, QTGAL, PSMG4, LAPTM4A, NAA50, DIMT1, KPNA3, AFG2A, RPL13A, HM13, FARSB, RPL3, NRAS, EXOSC5, CNPY2, TSR2, CLPP, ACTG1, ARF4, OCA2, AHSA1, SRSF3, PIH1D2, IARS1, GMPR2, EIF2B1, UBAP2, TOMM70, DUS3L, GRWD1, MTDH, ELK1, PPP1R14B, SLC35E4, GCSH, PA2G4, VMA12, MTHFD2, SET, METTL8, CETN3, ABCE1, NAA15, CYP20A1, NKTR, MRPL12, DTYMK, FNBP4, LRP1, SIL1, P4HB, SENP3, DDX10, NUDT9, RFC1, UBA52, SMARCB1, EXOSC3, UCK2, DBI, RPS27A, NACA, LSM14B, RPL7L1, RANBP2, SAFB2, WDR3, RPL18A, MCM3, MORF4L2, POGLUT1, NEFM, IMPDH2, NTMT1, CDT1, MEPCE, SRSF6, UTP11, PTMA, CRTC1, SRPK1, ENTPD4, EXOSC2, TUBB, RPL27, SCO2, SNRNP35, ALG11, LRRC8B, RARA, PUS7L, IPO7, MATR3, PDCD11, CCDC86, ANAPC5, PKM, RPSA, GPATCH4, WIPF2, TCF12, AKR1A1, PIGW, RPL21, AMD1, ATP5F1D, FPGS, AVP, GAMT, ATAD3A, GDI2, RACK1, ALDH18A1, POLR3D, ARV1, RWDD1, TDRD3, FGFR4, AMPD2, TOPBP1, DTWD1, PRDX3, DAP, MTCH2, TCP1, EIF4A2, FKBP10, RPL28, TFB2M, RPL10A, RPL30, TUBA1C, AKAP1, THOC1, HSPD1, MRPS18B, PDIA5, TXN, SUCLG2, GTPBP6, VMA22, MAST2, CAND1, CMTR2, DKC1, PRTN3, MRPL44, THUMPD3, ACAP3, ACAD9, COPS7A, SERINC1, TCERG1, EIF3B, UCHL5, GSK3B, DDX49, ICAM5, INSR, NUDCD2, BANF1, AASDH, IQGAP1, RPL5, PPIB, LAMB2, PRKDC, GPR4, BRCA2, TRUB2, SEPHS2, AVEN, RANBP1, KCMF1, UTP4, PRMT7, B3GALNT2, TRMT1, SLC2A4, PEX12, ABHD11, LIG3, NHERF2, RPS12, GNL2, CCNE2, MKNK1, RPS28, SSB, MDN1, PTRH2, EIF3M, SUPT3H, MNT, UBL4A, HINT3, GJA1, RPL14, DRC4, TSC2, ATP23, HBB, PUS3, GALNS, USP16, TNFRSF8, ID3, ZGPAT, FBL, FTSJ3, EARS2, AHCY, RSAD1, CHRAC1, SLC7A1, NR2C2AP, LRRC8A, SLC25A28, DNMT1, MGST1, NOL12, APC, BCL2L12, AMPD3, FOSL1, KTI12, DHPS, PAIP2B, MYC, SERTAD2, BEND3, DDOST, PRDX6, LTBP4, VARS1, MYBBP1A, NSUN2, MAFK, NOL8, EPS15L1, TARDBP, PSMB1, BAX, GNL3, CHD1, SLC4A2, RPS5, RPP38, RPL13, SRM, CSTF1, MTMR12, MTOR, TAF5L, PPP1R15B, UBC, EEF1E1, GLA, ESYT1, CSTB, ENTPD6, MPO, PGAM5, GAK, YWHAE, CSNK2A1, CITED2, DDX41, ATP5MC2, DDX54, NIT1, PLK1, GPR176, LOXL1, GALT, SMG7, RPS6, VAMP2, TSNAX, ABHD14A, DCK, RPL8, KDM5C, WARS2, PLA2G6, HSD11B2, ARMC8, NUCLEOLIN, MTMR6, ZBED4, ERCC6, MRTO4, ASNS, MCM7, EIF4B, SLC33A2, RIOK2, FYRD1, APEX1, PTEN, CCDC126, ALKBH5, RRP12, POLR2E, EHD1, NUDCD1, LPIN3, DNAJC16, G6PC3, GAR1, ELP6, ARSB, PTBP1, ATIC, RPL41, CDK10, CDK7, DPH6, RPS6KA4, ESF1, FOSL2, LDHA, ELAC2, ELL, PLEKHA1, KARS1, TOP1, NUTF2, UCP3, YARS1, CMC1, BANP, PREP, IMPDH1, PSMB3, ENPP1, DPAGT1, RPL27A, CDK5RAP3, HK2, EIF4A1, TUBA1B, ACTR2, ZDHHC3, AVPI1, SENP5, NUP85, EIF4H, UBA1, SGF29, TRMT11, NAA10, MAP1LC3B, SURF2, PARP1, EPRS1, CCT4, TXN2, RPLP0, TERT, BBC3, BOP1, CD63, TMEM120B, ATAD2, SGTA, INO80, FASN, RNF126, SLTM, RPF2, PPP2CB, SNX5, NIFK, GPN3, ADO, EIF3A, NPR3, G6PD, PPA1, TRIM27, SDAD1, SHMT2, LBR, B3GALT6, DRG2, SLC25A26, RPP40, CASP8, BMS1, MSH6, DHRS13, PIK3R2, EXOSC1, MCL1, COX18, HNRNPA1, PIP5K1C, MCM2, GAPDH, HSP90AB1, MRPL49, HINT1, CTU1, RCC1L, HNRNPF, CEBPZ, DNAJA3, IPO4, CCND2, PRDM4, SLC9A8, LTV1, PUS7, SPCS3, RPS3A, HSPA9, PLEKHJ1, EXOSC7, TAF12, SHMT1, DMP1, TRPC4AP, ITGB1, CDK4, ZC3H8, LRP8, CPNE8, IL11RA, MYCL, CHCHD4, SLC50A1, SNU13, NOP14, CCT2, CALM2, CCT3, AASDHPPT, EIF2S1, RPL32, SAMM50, ASCL2, POLD2, EIF2B3, CCND1, UCHL3, RPS15A, CTSF, RPL4, NIP7, CFDP1, IPO5, UBE3D, TMEM11, EIF5A, MUC1, MFAP3L, RIOX2, BLCAP, MAK16, SLCO3A1, NOL11, SECISBP2, CEACAM5, RBBP4, PCBP1, AIMP2, PDHA1, SLC39A10, PIM3, PER1, MAP2K3, EGR3, SRSF2, NOLC1, ANP32B, GCLC, QTRT2, TELO2, LLPH, RIBC1, HEATR1, TCEA1, TP53, SRSF1, FBXL5, HGSNAT, LMF1, DNAJC27, WDR4, TUBB2A, RBM3, FASTKD4, DNAJC11, NUP43, CCT8, NME2, RPS25, PDCD2, ECE2, PSMA4, IMPA2, XRCC6, DLGAP4, MAP2K7, TGIF1, DPH5, LDLRAD3, DDX31, ZNHIT6, PYCR3

Column: ncomms10153-s11.xlsx-M2221-Supplementary_Data_10_Gene_sets_used_in_Fig_1c_and_Fig_5
Caption: Supplementary Data 10Gene sets
Genes (82): SLC39A6, SKP2, KIAA0930, LPL, PTK7, GCDH, MRPL4, PRPF19, CSE1L, CRYBG2, GLB1L2, RIOX2, STUB1, GNPDA1, EXPH5, ODC1, PARP1, TMEM161A, WDR74, PSMG1, AATF, LAS1L, SPG21, GCSH, VPS13C, FBXO41, NUP210, UCK2, DUSP9, SLC5A3, PEX5, ZNF395, RCHY1, PDCD11, REPIN1, DDX28, CUTC, SLC17A7, EMC1, MAST2, OXCT1, LYPLA1, NOLC1, PWP1, URI1, ZNF460, SLC39A4, OPN3, RAB3A, MPZL1, DHCR7, EIF3J, NR1D2, SORD, RRP1B, NRTN, PEBP1, NQO1, HDHD5, TRIAP1, SLC29A1, BLMH, SLC19A2, GLS, NUP214, MTMR4, STEAP1, HILPDA, CTPS1, MTRR, CD320, GLOD4, MATK, CCNE1, JAG2, RGS16, TSPO, XPO6, SLC27A2, EIF4A3, RGS14, LEPR

Column: ncomms10153-s11.xlsx-M5075-SCHLOSSER_MYC_TARGETS_REPRESSED_BY_SERUM
Caption: Supplementary Data 10Gene sets
Genes (156): GLOD4, AFG3L2, CHERP, ALG8, IDH3A, MNT, ZBTB11, LDHB, TXN, TGDS, EI24, TOMM20, RNF114, TARS1, TMX1, MIA2, HNRNPA1, DCUN1D4, EIF4E, RABGGTB, AUH, SEC13, NDUFB6, APP, ZZZ3, PTGES3, PFDN4, UBE2G1, DDX1, YARS1, PDIA6, IPO5, DEAF1, TIAL1, SERBP1, RMND5A, MAD2L1, PRMT3, SLC16A1, FBXO9, ATP13A3, PWP1, TOMM70, DDX10, MRPL3, ALX1, NGDN, ETF1, HDAC2, HPRT1, PSMG1, SERP1, ISCA1, UBE2N, COPS2, IARS2, PUM3, CEBPB, POLE3, DCTD, AASDHPPT, ANP32B, SLC25A17, USP10, EPRS1, TFAP4, U2AF1, NUP93, KPNA2, RAN, OAT, DNAJC2, FH, DHX9, NOAZFP, LYPLA1, ATP5F1C, ATXN10, CCT8, EXOSC8, PGAM1, CBX3, PMPCB, EIF3A, YY1, DARS1, NOLC1, FBXO21, SRSF1, NUP210, SNRPF, TCERG1, HIRA, KDSR, NR2F2, OTUD4, PRPS1, SLC3A2, BTF3, SMARCC1, G3BP2, NUP153, PNO1, EEF1E1, SRSF8, NOP16, CSNK1E, FAM120A, EIF2S1, NUFIP1, TFAM, MACIR, NUP58, ACVR1B, NAE1, HK2, ADSS2, ITPA, DIMT1, CCT5, MACROH2A1, CCT2, NUP98, YBX3, CYCS, XPOT, RANBP1, BUB3, IARS1, FASTKD2, ZC3H14, API5, TRIAP1, EMC2, ACP1, RLIG1, SSB, UBE2K, MTHFD2, BLMH, PSMD14, WRN, ZMPSTE24, DDX19A, SSBP1, HSPD1, ZC3H15, GNL2, HSPE1, COX11, SLC39A6, ACTL6A, CYP2A13, UBA2, CNBP, EIF4A3

Column: ncomms10153-s11.xlsx-M2138-SCHLOSSER_MYC_TARGETS_AND_SERUM_RESPONSE_DN
Caption: Supplementary Data 10Gene sets
Genes (47): PA2G4, TRIM14, BYSL, PDIA5, RSL1D1, AKAP1, EBNA1BP2, RPIA, HSPA9, CUL1, SYNCRIP, DKC1, PRDX4, MYC, CEBPZ, AMD1, FABP5, EXOSC7, ADCY3, TIMM17A, SRRM2, RAN, UTP18, PRNP, TFDP1, IRAK1, URI1, SRPK1, THAP12, DDX21, FBL, MRPL19, MXI1, EIF1AX, FTSJ1, ODC1, UCHL3, PAICS, PPAT, CSE1L, NOP14, RPP40, LDHA, RRS1, NUCLEOLIN, BAG2, HDGF
